Paper: PMC12287299
Gene lists read by software from the paper's tables and supplementary files (Rummagene). Names were converted to human gene symbols, whatever the organism studied; row order is not kept.

Column: 41398_2025_3465_MOESM1_ESM.docx-0-Gene
Genes (7): GABRB3, GABRB2, GABRG2, GABRA5, GABRA1, GABRD, GABRA4
